Paper: PMC12077267
Source: Rummagene, which extracts columns of genes from supplementary tables. Genes are given as human symbols even where the study used another organism, and not in the table's order.

Column: MOL2-19-1310-s001.pdf-0-SStaemple
Genes (27): FOLH1, GRP, AR, FYN, INSM1, SST, IGFBP2, NTSR1, MYCN, ASCL1, GRHL2, EPCAM, NTS, CHGA, GRPR, FOXA2, KRT8, SCG2, STEAP1, CALCA, CALCR, ENO2, CHGB, L1CAM, POU3F2, NCAM1, KLK3

Column: MOL2-19-1310-s004.pdf-0-Unnamed_2
Genes (36): SST, GRHL2, ENO2, AR, CHGA, EPCAM, KRT8, POU3F2, GRP, FOLH1, GRPR, LIN28B, VEGFA, CHGB, KLK3, CALCA, AURKA, L1CAM, PROM1, MYCN, SYP, STEAP1, FYN, POU5F1, SSTR1, NANOG, NCAM1, ALDH1A1, EZH2, KIF2C, NTS, ASCL1, KRT18, SSTR2, CD44, IGFBP2

Column: MOL2-19-1310-s005.xlsx-Sheet1-Table_S2_Assay_specifications_and_efficiencies_for_selected_genes
Genes (56): SST, AURKA, CALCA, MYCN, SCG2, PSCA, ALDH1A1, KRT18, GRPR, CHGA, ASCL1, TACSTD2, IGFBP2, PARP1, POU3F2, NTS, POU5F1, ITGAV, FOLH1, GRP, STEAP1, CD44, KRT8, KLK3, PARP2, L1CAM, LIN28B, VTN, MET, ITGB3, GRHL2, PROM1, INSM1, SSTR2, MYC, CHGB, NANOG, ERBB2, NTSR1, MTOR, FLT1, PTK2, FOXA2, ENO2, EPCAM, EZH2, WNT5A, KRT14, SOX2, SSTR1, VEGFA, NCAM1, EGFR, SYP, CALCR, SRC

Column: MOL2-19-1310-s003.xlsx-Sheet1-Unnamed_1
Genes (36): MET, SYP, VEGFA, POU5F1, L1CAM, TACSTD2, POU3F2, STEAP1, IGFBP2, LYN, KLK3, NCAM1, EPCAM, FOLH1, EZH2, GRHL2, CD44, SRC, ITGAV, ITGB3, PTK2, SOX2, KRT8, PROM1, FLT1, AURKA, MYCN, CHGB, KRT18, KIF2C, SSTR2, GRPR, AR, ALDH1A1, NTS, NANOG
